Gene lists read by software from the paper's tables and supplementary files (Rummagene). Names were converted to human gene symbols, whatever the organism studied; row order is not kept.

Genes (6): PRB3 BAG6 CLIC1 GPANK1 C6orf47 MSH5
Column: ijms-23-07029.nxml--Group_Name
Caption: up eight experimental combinations according to the stages of endothelial induction. As shown in **Table 1**  SB431542 treatment groups0–2 DayControlG1G2G3G4G5G6G7

Paper: PMC9266935
